Paper: PMC6345028 (part 10 of 12)
Source: Rummagene, which extracts columns of genes from supplementary tables. Genes are given as human symbols even where the study used another organism, and not in the table's order.

Column: 13073_2019_615_MOESM5_ESM.xlsx-Cluster_7-Gene
Genes (926): FBN2, JUNB, FAM174A, CTSK, EBF1, SP2, TUBA1A, BCL7A, PTMA, HMGCL, ATP9A, PLAC1, OCIAD2, SMTN, EMP2, BKGD, COA5, VPS72, RAD51C, PDLIM1, RPL3, CA11, MCCC1, COL21A1, CTSC, DACH2, ELN, PRCP, NUDCD2, RPL28, C1D, EGR1, SEC63, PRDX6, GNAI2, RCBTB2, SPATA13, ANK3, KATNB1, GUF1, VCL, DCAF12, NPNT, LHFPL6, ITM2C, DNAJC11, CCNL1, MST1, TBCC, ATP6V1G1, HOXB7, RPS4X, TMEM260, MXRA8, FTL, ANGPT1, KIRREL2, MORF4L1, GGA2, MOB3B, RPL36, PPP1R9A, PXDN, EFEMP1, ECH1, EMP3, SYNPO, VMP1, BLMH, FILIP1L, MT-CO2, ZMAT1, PTTG1IP, UNC5C, RFC2, PEG10, THY1, EFNA5, XTBD1, NFIB, STAT3, HSPA5, YBX1, RBPMS2, SLC35A5, LRRC61, FEZ2, SYNGR2, OLFML1, PCOLCE, PLOD2, MIF4GD, RPL10, MDK, RPS25, TSPAN12, INO80C, CXXC5, RREB1, DPY19L3, RPS8, MED24, CELSR2, VIM, RPS11, ARL4D, STMN1, CCL2, LMO7, AIG1, SART3, BCAM, TNNI1, ISG15, SSR2, COL1A2, SIX4, ZNF770, ERRFI1, USO1, BICD1, DCN, MRPS27, TPM2, RPL24, EMC10, SLC25A4, TRIM8, PIGX, RPL26, SYF2, ZFAND2A, FXYD6, APLP2, CFL1, CKS2, GALNT2, TGFB1I1, MKRN2, LSM2, EIF4B, LPAR6, SNRPE, DSP, ZNF302, BLTP3B, AP2S1, TIMM8B, SORL1, CSAD, ARHGAP29, RPS15, FRAS1, TRIM13, OSBPL2, AIMP2, GKAP1, CLIC5, CRYAB, RPL7L1, NAA38, HIPK2, CKB, GNG2, COL9A1, ZFR, ARMCX3, BNIP3L, SLC2A3, F3, HOXA9, NR3C1, DDR2, PLCE1, RPS20, RNPC3, CBR4, SCAMP2, RSU1, CTTNBP2, C11orf58, CCND1, SH3BGRL, TSPAN3, FRMD4B, MYL12A, PIGG, NTRK2, VAMP8, MRI1, KRT18, RASL11B, NHERF1, PTGR3, KIAA2013, DYNC2LI1, ABTB1, PSMA4, RPL31, UGCG, MYO5C, PLPP3, AAMDC, XRCC6, ARHGAP24, PLGRKT, RTF2, TCEAL7, ARHGEF3, PISD, SLC48A1, MT-CO1, TMEM116, AGRN, SINHCAF, RNF167, LSAMP, CELF1, SYTL1, DSE, TBX3, FUNDC2, STAU2, USP53, PIK3R4, SQOR, MATN2, RPP30, PPIC, PLAC9, VASP, GALNS, CYP1B1, IGF2, MYLK, GMCL1, PDGFRA, ITPA, EZR, HSPBP1, ALX1, MEIS1, DCLRE1C, ADGRA2, TMEM184C, PCLAF, ZNF660, ACAD10, HSPD1, PCNA, WT1, MDFI, MT-ND5, TMEM170A, METTL3, PCBD2, IGFBP5, TM9SF2, RB1CC1, MAGI2, COL1A1, RAMP2, PDE1A, COL13A1, CMYA5, FTH1, GMDS, HSP90AA1, CEP85L, TMSB10, KCTD12, RPL13A, MRPL41, ARHGEF12, RASSF7, TK1, CD55, DYNC2H1, MGP, NRXN3, FMC1, TMED10, SELENOM, RPS3, SOX6, S100A4, IL17RD, UNC5B, KRT8, SERPINB6, CFL2, CALM2, RARRES2, ANXA6, ACTA2, BEX4, RPL32, RAB31, SNCA, CDH6, MOXD1, CLDN5, CDC42, SPATA7, TUBB, KLF6, SREBF2, CLDN7, RALBP1, TNNT2, TMCC3, DDX39A, CLTA, KIF13A, NUDC, AMMECR1, HLA-DMB, TUBB2A, FERMT2, NIPBL, ORC4, ALDH1A2, TAGLN, JAM3, ANKRD49, AMZ2, DNAJA1, CFAP68, CD46, DAG1, PTPN13, ATP5F1A, CHFR, SOX4, CCN2, PDGFC, MAGEF1, LUM, WSB1, COL5A2, HSP90AB1, SHISA3, TRMT112, TTC33, CCT3, LMO4, LDHA, PAX8, EGFL7, TRMT10A, HNRNPH1, DSG2, TMEM204, CEP68, ANTXR2, NACA2, EMCN, AIFM1, CPXM1, RPL6, RPS14, CDH3, REPS1, ACTR1B, CNRIP1, SPINT2, CERT1, IFI16, DDI2, INSIG2, RABL2A, RABL2B, SH3PXD2A, NDUFB9, KLF10, NFE2L2, FBXO33, ZNF429, CLDN1, BGN, PSMC1, IPO8, MYL9, CYSTM1, ITGA3, PTPRF, IFITM3, SRSF11, DBI, VAMP5, GYPC, HSPG2, CUEDC2, NDUFA7, THRAP3, DNAJB9, LIMK2, ZFP36, ATP5PF, SNX2, STON2, RMND5B, HOMEZ, TXN, FDXR, UBC, TARDBP, CD99, SUMF1, DUSP23, HEPN1, TESC, PDAP1, NTAN1, COMMD8, ACOT11, DPM2, HLA-C, WDR33, CPT2, HDAC1, USP40, ITGA4, BEX2, CXADR, MAFB, SDCCAG8, MRPL11, APP, EFNB1, PPP1R16A, RPS24, CAV2, RABEPK, IGF2R, MEF2A, PARD6B, NECTIN2, H2AC6, SLC25A37, KLC1, CYB561, PDLIM2, TSPAN2, HLA-E, PYCR2, ZNF37A, PSAP, PCBP2, CTSL, ADAMTS1, PPDPF, SERTAD1, CSTF3, MEGF8, SNAI2, NKTR, OSER1, RAB11FIP1, INKA1, DDR1, FHL1, CAPN2, RNF146, TCTN1, ATP1A1, ARHGEF26, PBX1, MAP1B, EGLN2, BIRC6, COL3A1, NUCLEOLIN, PRUNE2, PRPS1, DNAJB4, TM7SF2, ATP6V0B, RPL13, TMEM230, PLA2G6, HACD2, SPTBN1, FN1, LCORL, TSPO, SEMA3A, RAD21, PRDX3, HSPB1, EFNB2, TUBA1B, TMEM42, SULT1C2, HOOK1, LDB2, MT-ND2, RPS16, GAREM1, BST2, UQCRFS1, GNAS, AFTPH, LYPD1, CRTAP, RNF170, PARD3B, PLSCR1, FBXO21, NDRG1, ACTG1, SLC35F5, CRB2, SLC37A4, C5orf15, ID3, POLE4, WEE1, HS3ST3B1, FABP5, NUAK1, CCN1, SRSF6, PDE4DIP, RPS15A, NUDT16L1, NDUFB10, KLHL8, VCAM1, BIN1, IMPDH2, PLA2R1, PNISR, STMP1, RPLP2, HNRNPR, PCDH18, HIKESHI, PTPRO, ATP11A, COL4A1, MVB12A, NMD3, SQLE, RPN2, NPHS2, CBLB, ABHD14B, VAMP2, SLC35F6, CD200, ATE1, YPEL2, ANXA2, BCL2, ERI2, TUFM, HS2ST1, IQGAP2, EFHC1, FHL2, COX20, AIF1L, TRMT61B, COL6A1, GTF3C1, UACA, SLC35B1, PDIA6, FDFT1, ADI1, FOXC1, CNDP2, LIMA1, TRAPPC4, OLA1, HNRNPA2B1, EPHX2, TANC1, NANS, SH3RF1, RUVBL1, ADAMTS9, PKM, BCAP31, ITFG1, B9D2, RPS2, DENND4C, COMMD1, NPR1, CPED1, CCND2, TCF21, TPPP3, SIGMAR1, LACTB2, MECOM, ISLR, RPL38, PSMD5, BBX, WASF3, PLEKHG3, DAAM1, EPB41L5, AQP3, VPS4B, MAEA, KIF16B, POSTN, TAX1BP3, CALM1, CHD7, C1orf122, GOLGB1, POLL, CD151, TCF4, SRF, KLHDC8B, RNF168, SMIM20, SEPTIN7, NEK11, CANX, RPL23, EDNRA, ORMDL1, DCDC2, AJUBA, GPHN, SSU72, CAVIN3, SGK1, AK1, MYEF2, MSI2, MCL1, MRPS18B, KCMF1, PLAT, CLDN11, CITED2, OLFML3, MMP2, SULF1, N4BP2, COL9A3, JAG1, UNC119, WDR19, VPS25, CISD1, TMCO1, SOST, ZNF148, RPLP1, SELENOF, ATP5MC2, MT-CYB, SKIL, CCNT2, ATP5IF1, HNRNPC, ARSD, NME4, TSGA10, GGPS1, UPF2, ATP6V1D, ANP32E, TSN, ARPC1B, CD248, PTN, CALCRL, IDH2, RPL14, UBE2L3, RGS10, VAMP3, CHI3L1, HSP90B1, TGFBI, PCBD1, NPHS1, ZNF669, SKP1, RPL19, MATCAP1, SSPN, TRMT10C, MZT2A, TNC, SNAPIN, CLDN3, ESCO1, CXCL12, FBXO9, FBLN5, DNAJC22, CDS1, TSTD1, MRPL24, RTCB, DSC2, CACYBP, GATA3, MEIS2, RSF1, TOMM34, OLFM3, RBMS3, SLC33A1, MAGOH, ADAM10, HDGF, PDGFD, XRN1, RPSA, NAE1, FAABTP, UBXN4, PPP2R2B, ARL3, CSTF2T, SLC16A1, LRRC17, TMEM150C, NRP2, MFAP4, GSTM3, HK1, HMBS, EPS8L2, C1orf54, GNB4, NUBPL, GPC2, RPL30, CAMK2N1, DYNC2I1, NUB1, CNN2, TPM4, S1PR3, RAD23A, MME, POLI, RPS23, H2BC21, ZBTB10, COL6A2, IMP3, IDE, PCDH17, TSPYL2, IQCE, RPL37, UBXN2A, MYO6, MARCHF3, ZFAND5, CCPG1, CCDC85B, GADD45A, CSNK1D, PRKCI, EMID1, CERS2, POLR2E, PODXL, LGALS1, FKBP10, RBP1, ROR1, IFI27L2, KANK2, CCDC30, UTP4, UBE2L6, HNRNPD, ATP2B1, SETBP1, PDE4D, PFDN5, RPS18, SNAI1, SIRT5, SLC25A6, ABI2, RPL27A, LAMTOR5, UQCR10, TIMM17B, TMSB4X, SLF1, CDH2, GOLGA8B, UQCRB, DRC11, DYRK1B, ENTPD4, KIF12, HINT1, HSPA12A, TYRO3, PKP2, FRMD3, PCF11, ZNRF3, ACTB, HNMT, KRT19, EMX2, C12orf57, B2M, NDUFB2, CALD1, ZNF608, TOMM20, AOPEP, BTF3, GPN1, UNC119B, EXOC6, ENAH, BAG5, GNG11, MT-CO3, RETREG1, SPOCK2, ABT1, LRRC41, ARNT, JARID2, PLAGL1, CLPX, HADHA, EIF3G, RBM27, AMT, GPX7, KLK6, CDC123, ZEB1, CTSB, BEX1, LTBP4, IL1R1, TMEM128, SLC30A6, RPL11, MYL6, ENPEP, MAD2L1, DNAJB1, GOLM1, SRSF5, ARHGAP10, RPL23A, COL6A3, NDUFB11, EPB41L2, TLN1, TSC22D3, COL5A1, EPCAM, SLC25A3, CDC73, RPGR, LEFTY1, C1GALT1C1, PDGFRB, ITIH5, SMARCA2, NSUN2, SDC2, NFIA, FSTL1, ENG, LGR4, NEXN, GPX8, STING1, CRIM1, HLA-B, CAVIN1, SERPINH1, NINJ1, LMAN1, HEY1, HOXB9, SLC38A1, ZNF503, MYH10, PRKAR1A, LRRC59, CENPX, SLAIN2, ASS1, FKBP3, PRICKLE1, PLXNA2, SLC9D1, MRPL57, C1R, DDX1, HOPX, JMJD1C, TOGARAM1, EZH2, KTN1, FOS, RPL27, MSRB1, ZEB2, RPS12, OGN, CDC42EP1, METTL23, AARS1, LPAR2, EIF3M, PDLIM7

Column: 13073_2019_615_MOESM5_ESM.xlsx-Cluster_8-Gene
Genes (1797): TIPRL, EPM2AIP1, MAPRE1, MAGOHB, S100A16, NDUFS1, PRC1, CRISPLD1, RCN1, RPS6KB1, MVK, VCPKMT, MORF4L1, UMPS, EIF4A2, SCOC, CRTC3, HYI, KCTD9, MEX3A, VPS26C, IL17RD, HOXC6, NKAP, DPAGT1, PRPF31, DCAF12, COPS7A, RPL24, LRRC40, GSK3B, TXNDC15, ZCCHC17, RPL3, CRYZ, NIN, COQ3, HSPA13, CNOT7, TFDP2, PPIL1, TOR1AIP2, ZNF730, DEF8, RTF1, BTF3, ARPP19, MIIP, RPL11, ZNRD2, AURKAIP1, SEC22C, ANAPC11, RPL10A, PIF1, COX7C, CDK5RAP2, C2orf69, EBAG9, PCNT, WTAP, PPP1R15A, CNTRL, SLX4IP, RPS6, SAV1, NEK4, STIP1, CARD8, HMGXB4, SNAPC1, TMEM41A, RHBDD2, CKAP2, FN1, PHAX, TMEM9, POM121, RAD21, TOP2B, PLEKHG1, NOL11, FBXO11, TIMM13, PLIN3, TTC3, RPSA, NXF1, ZNF511, MYL6, EBP, WDR48, NME3, GTPBP8, TRIAP1, DRAM2, NDC1, NUDT15, IK, FKBP1A, PARPBP, SNRPA, CCAR1, CIT, NCAPH, PDK2, PRIM2, TERF1, MRPL47, PHF6, EEF2, RPL7A, HOXA5, SLC35A5, SNX5, RBM7, EPB41, ERH, FTL, CALM3, DRC8, CNTROB, CXADR, ASF1B, PPP4R2, ZNF184, NME6, DCP2, VRK3, SMARCA1, TGIF1, IFNAR1, CRLF3, CTSK, MAPK3, GAR1, RYBP, CSE1L, YWHAQ, G6PD, PAFAH1B3, RRAGC, CDK11A, FAR1, TTK, UBQLN2, NFYB, PDGFC, MND1, PLVAP, RAD51AP1, ARL5B, TTC28, INIP, ARL8B, RBM22, PPP2R5D, GINS4, THAP12, RPS12, OXR1, DEK, RPS27, MUL1, SART3, MLLT11, CSPP1, WDR62, CCNG2, TCEA1, RABL3, MKI67, MAD2L1BP, RBBP6, CALCRL, ARL6IP1, GANAB, UBE2K, PIP4P2, MT-CO2, LEO1, KIF5B, EXTL2, LPIN2, SKA2, PARP2, EPB41L5, SRP9, PHF5A, WAPL, MAP2, KCTD12, ICE2, GSS, PHYHD1, ITGA8, TMED5, SMAD5, TMEM160, TMEM234, HNRNPU, SUGT1, PSPC1, PPHLN1, TUBB6, ZMYM1, CASP6, RSBN1, EIF2AK2, EIF4A1, NIPA2, POP7, SMC1A, MEF2C, C17orf75, EMCN, RPL18A, IARS2, PABPN1, HMGN5, SH3PXD2A, POLR2J, RBMS3, CEP55, FTH1, MGAT2, DBF4, TIPE1, ETAA1, ZBTB10, RHOQ, SPDL1, CEP20, DEPDC1, MEOX1, DDAH1, SKA1, FUBP1, CENPA, PGM3, SRSF10, ZBTB44, CENPC, UGP2, SMIM15, TMEM168, KAT2A, PIKFYVE, GMNN, SOCS6, RPL9, EIF3H, GPX1, CES2, COX17, HNRNPH3, TRIM59, RBMX, RPL13A, LYRM7, CDCA8, H4C3, SSBP3, DEPDC1B, DCAF10, TMEM263, HSD17B11, CALCOCO2, CCDC18, DUSP12, GLUL, RPS4X, RDX, XPO7, HNRNPUL2, EMP2, AP3M1, ORC6, PSME2, RPS7, ELP4, MTFR1, MT2A, IFT81, STARD13, MCL1, LRRC49, FLOT1, CDK19, ATG4B, CRY1, UBAP2, UBN2, NASP, CSTPP1, TMEM50A, COPG2, FHL1, TMTC3, BZW1, MTERF2, PAX8, PCLAF, PPP2R5E, DHX29, CBX1, PHF20, KIF20A, MACROH2A1, CCDC124, TYW3, AK6, RHNO1, GEN1, USP5, PSIP1, JUN, CDC7, LYAR, KANSL2, SPRTN, ASH2L, MIS18A, WEE1, SIRT1, NMU, RALY, FAM3C, FAM13A, LMNA, HLA-E, N4BP2L2, TACC3, MED7, RBL2, HIBCH, SLC35E3, ASF1A, SNW1, ZNF518B, HERC2, ZNF85, KIF2A, H1-3, TES, TTC32, TCF19, TPMT, ZNF544, GMPS, ARHGEF39, NRAS, RPL30, ECI2, PIN1, TAF1B, CLDN5, SH3GLB1, KDM4A, GINS1, UBQLN1, TRIP13, DENR, YLPM1, MANF, HNRNPUL1, SURF2, SRRM1, ZNF266, DNA2, ZNF655, TXNDC12, YME1L1, KHDRBS1, CEP63, LRP12, COA3, DAB2, ETV1, EXOC1, MPC1, PPIH, KPNB1, STIL, FKBP7, KAT6A, PCMT1, TROAP, GNB4, CENPN, UBE2R2, B3GALNT1, NUP85, TMEM170A, MLH1, STRN3, HMMR, CIP2A, CRAT, HMGB1, BTBD10, MTF1, NUSAP1, PTN, HBS1L, TRIM69, ARID2, AKT1S1, WDR3, SQSTM1, ACYP1, RNF26, TGS1, CMC2, PTCD3, HNRNPDL, PABPC1, ZBTB8A, ARPC4, CDK8, CYBA, SOCS3, PALS1, SNX1, TSHZ1, DYNLL2, TCERG1, THAP2, PIP4P1, ATG5, UBE2D2, DNTTIP1, SET, SELENOP, OIP5, ILF2, NHLRC2, VDAC3, RTN2, NCAPG2, UBE2Q2, RPS24, GTF2A2, NR2F1, MRPS18C, TIMM9, FAM171A1, PCF11, SAE1, SPRY2, CENPQ, RPL22L1, HSPH1, PPM1B, NEURL1B, DHRS7, SYNE2, TM9SF2, EYA1, NARS2, CNOT6, C4orf46, UBE2S, RPS8, CCDC28B, H2AC6, STMN1, POGLUT3, NOP16, ARID1B, PRPSAP2, HNRNPM, BTG3, MYEF2, TRMT10C, TRA2B, HDAC8, GLOD4, SNRPB, CDCA5, RANGAP1, UBE2L3, BST2, RRP7A, RRM1, KIF20B, TMEM97, ZNF207, CAPRIN2, HMGN1, CTR9, INTS12, ELP5, KIF18A, HOXA10, ZNF92, KNL1, PIN4, JADE1, RRP1B, CACYBP, RPS27A, EMC9, FDPS, TARDBP, HSP90AB1, PRDX3, CCDC167, NUCKS1, USPL1, STX12, MRPL49, POLR2C, STAT1, CCT6A, UBE2G1, PTMA, SMARCB1, METTL2A, DDX39A, SPIN1, TBCD, C14orf119, RPS14, NSRP1, NCAPD2, YEATS4, SUMO3, GPN3, DDX23, APOLD1, SUV39H2, POLR2M, CUTC, CENPW, POLR2B, CDC25C, KRR1, AASDH, HAUS6, FANCD2, PLGRKT, NEDD1, PIMREG, LSM5, SENP5, CHMP2A, TULP4, RAB11A, MLST8, SLC25A25, LSM8, METTL14, CHIC2, SLC36A4, RPA3, PABIR2, RPS20, TNPO3, ZNF7, PRKACB, ENC1, KDM5B, MANBAL, MAP1LC3A, DIAPH3, DYNLL1, SRSF2, PPP4C, SMTN, LDHA, COX4I1, TCEAL5, COL9A1, THOC7, MARCHF5, POLR3GL, LIN9, DMAP1, KIF3A, TMPO, VPS36, NUP58, CPAP, UBE2E1, ANKRD40, PTTG1, NDUFB3, NSD2, AZI2, CLINT1, ZC3HC1, GAS2L3, RBMX2, CD63, DCAF11, SEPTIN10, H2AC20, TPX2, DLAT, ZNF302, SNRPD1, KRIT1, ANKRD35, CPTP, ALDH16A1, SINHCAF, CEP112, SGO2, MED30, ZDHHC16, SRSF6, DLGAP5, CDCA2, TMEM87A, TUBB2A, SLC39A6, SF1, CCND1, DPY30, EEF1A1, PJA1, USP33, LEMD3, SYNCRIP, GPX4, SQLE, SSRP1, TMSB15B, TMSB4X, HERPUD1, CABYR, NFE2L1, GABPB1, NCOR1, UBTD2, DAZAP1, TTC23, DYRK1A, PYURF, H1-2, ZNF273, FGFR1OP2, SPSB3, RBM4B, PSMD1, NELFCD, DCTN1, TWSG1, YY1, VPS29, FBXW2, HINT3, AMD1, GTF3C5, CAMTA1, HMGCS1, DDX10, ELP6, ERAL1, HNRNPC, ISOC2, RB1CC1, AHCTF1, DDX1, ZNF76, RPS25, MXD3, CDK1, CPSF6, USP3, KPNA3, KIF11, KMT5C, ARL3, RTKN2, EP400, GUSB, ZNF12, GGH, KMT5B, EIF3E, CENPT, CDH2, ANKRD13D, QPRT, BLOC1S1, BRD8, EIF4G2, ZNF714, UQCC2, SLC25A24, RPL35A, CENPE, PHF19, KHSRP, TUBE1, TMX2, RBM14, DNAJC19, ECT2, NUP107, IFITM2, SRPK1, PGLS, ETV5, SS18, TSR2, CBX5, FBLN1, SCG5, NIF3L1, PRR11, TEX30, HAUS8, XRCC4, SMARCA4, SFSWAP, SEC63, HNRNPH2, NTAN1, PHIP, BBS4, NELFE, NEIL3, INTU, DENND6A, PRKRA, THUMPD1, NAV2, CCDC77, EXOC5, WARS2, STARD4, CSDE1, TNPO1, ENAH, ZCCHC8, SNRPA1, ZNF281, CHMP1A, WDHD1, RNASEH1, PLEKHA5, VEZF1, EHD1, RPS3A, MAEA, ITM2B, MVD, RPL34, FANCG, SPOUT1, TRIM24, LGALS1, WDR41, SRSF3, ZNF649, GTF2A1, IFT46, IFITM3, ZBED5, PCBD2, CGGBP1, BUB1B, NUDT1, CLIC4, NCAPD3, DDAH2, RPS15, TMEM60, POLA2, LRP10, MRPL58, AKIRIN2, CEP70, RPL21, MDM4, MPLKIP, CENPL, CORO1C, ECHDC1, MT-ATP6, TUBG1, ACTR1A, MRPS10, PBRM1, CCDC14, UBXN7, CHTF18, AMMECR1, MZT2B, NNAT, UTP6, MYLK, RBBP7, KLHL27, R3HCC1, APLP2, SUN2, COG4, MAPKAP1, NAP1L4, THUMPD3, PWP1, DCAF15, KMT2A, SNRNP40, PLK4, SEPHS1, STRBP, PSD3, STK17B, LUC7L, DARS2, UBE2V2, PDCD5, WRAP73, HMGB2, CHTF8, PRPSAP1, NSFL1C, SUDS3, FANCL, TULP3, ALG6, SETD4, USP14, RPP38, FAM204A, WBP4, HDGF, ATG12, GMEB1, CDKN2D, HNRNPA2B1, AURKA, MTNAP1, HNRNPLL, SPHK2, GFM2, CSRP2, MINPP1, TIMM10, NOP58, RPS18, RPL26, CANT1, CHEK1, NUDT2, GPATCH2, RNF10, HYCC1, STT3B, RABL6, MRPL48, TDP1, MTCL2, TNRC6C, AP3S1, EZR, RACGAP1, SWI5, YBX1, BRD3, SLC35B2, C9orf78, CKS2, MLLT10, COL2A1, CEP95, CRKL, TOP1, ABI2, RPL4, TMEM138, SPC25, SAMD4B, TMBIM6, DCUN1D4, RPL39L, KIF22, MRPS6, ASPM, SNUPN, NUP54, CCNA2, E4F1, UBE2T, LSM3, RHEB, SH3BGRL3, TXNL1, BCL2L12, SSR4, RNF214, ARMH4, STK33, JUNB, LBR, PSMG2, SCLT1, SMARCA5, EEF1AKMT2, TNPO2, CPSF3, USP46, PDCL3, IFT27, PKM, ALDH7A1, SSNA1, SCYL2, RFC3, ANKRD11, MYO1B, MID1, RPS9, GRB2, RPL23, BOD1, GET3, TAF3, MTMR6, CSNK2A1, WDR54, VKORC1L1, ACTR6, RNF4, PHF20L1, PSMC3IP, TMEM167A, USP48, MKKS, EXOSC3, TOPBP1, NAA35, IDI1, CLIC1, PRIM1, GJC1, NDUFC1, CCNK, ACAD9, USP13, TMEM123, SNRPG, PTBP3, SKA3, LZTFL1, HNRNPR, POC1A, YAF2, TPP2, MAP3K20, RCC1, WDR20, DYNC2I2, RPS13, SESN3, NIPBL, ZWINT, SLC30A5, CCNF, TAX1BP1, CETN3, TNKS, LNPEP, LRWD1, SNU13, PLPBP, SMS, TTF2, AGO3, IGFBP5, SRSF1, POLDIP3, TSEN15, MTDH, KBTBD2, PDIA6, USP1, JPT2, QSER1, RTCB, RGMA, HOXC9, OXSR1, CHD1L, ATF7IP2, RPS11, NUDT11, POGLUT2, PIAS4, FUZ, MYH10, RHOBTB3, NECAP1, XPO1, CUL2, PTGES3, SANBR, BRCA2, POC5, TAMM41, CHEK2, CKAP4, DCXR, RPL19, CENPH, CCDC82, BSG, WBP11, AK9, CEP83, S1PR3, SPTBN1, ZNHIT1, ANLN, CPSF4, PAK4, N4BP2, SFRP2, POC1B, ZNF326, LNPK, SNRNP27, DKK1, CEP57L1, HENMT1, C21orf58, PPP1CC, PURB, CBL, IFT88, CIRBP, RPL36, RUVBL2, HACL2, ANP32B, SLC25A3, RPL7, EFCAB11, VDAC1, ENSA, OBI1, TIMELESS, ZC3H7A, CEP170, ARHGAP29, TMEM106C, PPP2CA, RPL28, CDKN1A, PSMA4, NAA38, ITGA4, SDCBP, SELENOS, AIMP2, PGS1, ZNF680, CKAP2L, ANKRD36, NUP42, SGTA, EIF1, IBTK, CAPG, MRPL22, HOOK3, KNSTRN, EPS8, RPL12, NUDCD2, PHPT1, CEP350, CNOT1, RPL5, BRIP1, KIF18B, OSBPL11, MTF2, RNF34, YWHAB, DDIAS, HAX1, VPS26A, TCAF1, BRD4, ALKBH3, PLIN2, WSB1, UQCRB, PSTK, DDX27, CDC5L, CENPK, INCENP, MRPL19, TGIF2, NDC80, CENPU, H1-1, ZFP30, HMCES, DESI2, ZNF830, DNAJC8, ROCK1, API5, SPC24, GASK1B, DHX15, BNIP2, MAGED2, CEP41, TECR, CC2D2A, PPP2R5C, CNIH4, IARS1, CLDN12, G2E3, FAABTP, COPB1, ERI1, FBXO28, BEND5, GMFB, BOLA3, DTYMK, PPIB, VAMP4, PRMT2, SGCB, MED17, CEP192, RPS5, H1-4, TLE5, DNAJC9, TMF1, RASSF1, EDNRA, ADAT1, NT5DC2, PKNOX1, CCT5, RPLP1, MAP4K4, HADH, PLEKHJ1, RBM3, LRRC61, VBP1, SASS6, XRCC6, CEP97, NCAPH2, CCDC66, PHTF2, DCTN2, AFAP1, NDUFV3, CEP131, CDC73, RHOC, CEP128, PPIG, SUGP1, WASF2, PDIA4, STK38, MMADHC, EID2B, FAU, GIPC1, ARSK, ARHGEF25, THAP4, BLM, ISCA2, RAB11B, SLC25A6, PSMC3, SREK1IP1, ING3, QRICH1, MELK, RAD17, XRCC5, CKS1B, IP6K2, RGS12, LSM6, TSLIG3B, UNC50, TUBD1, MRPL51, NKTR, CRIP2, LCMT1, RPL23A, SELENOW, HMGB3, TCP1, GPX8, SMIM29, SYF2, WASF1, NUP133, ODF2, KPNA2, CEP152, NCAM1, ZNF106, ITGB3BP, RPL15, NBPF1, EIF1AX, NARF, GNAI3, MRFAP1, PAPOLA, AASS, IGF2BP3, SGO1, POLR1H, CYC1, ESCO2, DDX20, OSGEP, AMMECR1L, MACF1, SOX11, FOXP1, PSMC6, PSMD14, CEP250, PHGDH, DCTN6, RUVBL1, B4GALT4, MCRS1, NUP50, PSMB6, CENPF, ARLN, TRAFD1, ZNF738, ATP5MG, KIF14, MTMR4, SUGP2, ROCK2, SAYSD1, NUP160, RPL32, CDK5RAP1, BCAP31, NUCB1, FAM111A, MPHOSPH6, NOL7, HNRNPH1, FBXO5, EXOSC5, FKBP2, ACAT2, IKBIP, WDR77, TEDC1, PSMA7, RANBP1, TUBA1C, EIF1B, DNAJC3, WFDC2, KIF23, SIRAL1, NFATC3, STAG1, CDC123, CCDC152, DDRGK1, TNRC6B, MOB3A, RBM12B, CDC20, TGFBR1, SS18L2, ZNF850, CDK12, MAP3K7, RRS1, MIDEAS, PTBP1, LMNB2, NUP93, SLC35B4, HP1BP3, CCNB2, PTGR3, ZIK1, HYLS1, SPAG5, MDH1, NDE1, CSTF3, PSMD2, MAPK14, RAB8A, TPT1, SLIRP, APAF1, CNOT8, TFAM, ATAD2, ZWILCH, DECR1, ACSL3, SUCO, COA1, MAD2L1, GTSE1, CCDC74A, ATP5MC1, SMC4, NUP37, RAF1, RPLP2, RAD1, MEX3C, RPS15A, ADGRL2, ING1, DDX55, USF3, ANXA2, THOC2, KIF15, LRRCC1, CEP295, ANK3, SPARC, TBPL1, RPIA, SMC3, FUNDC2, NR2C1, RSRC1, SON, HAUS3, LRR1, UQCR10, HNRNPA0, MICOS10, DZIP3, RPL10, ZMAT2, RPL31, AAAS, NAE1, IMMP1L, PEG10, LCORL, WNK3, FIRRM, PANK3, MSL3, ZNF574, GSPT1, RPL22, MACROH2A2, DCLRE1C, PSMD7, IFI6, CDC27, SCAF4, ZNF93, TAGLN, MASTL, POLE3, CNTLN, BORA, PYCR1, ZNF91, CDCA3, RAC1, HIGD1A, HIRIP3, RRAGA, C1orf174, RNASEH2C, EIF4A3, MZT1, PACRGL, PTP4A1, ATF2, RACK1, NDUFB4, DCUN1D5, FZR1, TPGS2, ATAD5, MPHOSPH9, ODF2L, UQCC3, VCPIP1, CHD2, POU2F1, FGFR1, PRMT5, SEM1, ACTR2, HAS2, FGD6, CDKN1B, TP53I13, BIRC2, CKAP5, FZD7, PELP1, RBM17, UBE2B, WT1, GPSM2, DKC1, KATNBL1, UBXN11, ZNF704, TOB1, TMEM237, RPL29, GTF3C6, CEP44, HMG20B, TPRKB, VAMP7, RPL8, FGGY, HMGA2, HAGH, U2SURP, TBC1D14, COQ7, RPLP0, INTS13, CHMP7, BRCA1, ABRAXAS2, HDAC2, COL9A3, EXOSC8, FXR1, TJAP1, COX8A, ETV4, MAD2L2, MTRFR, ILKAP, RPS23, TRAPPC6B, DIP2B, CDKN3, ARL13B, NUDT16, RPS2, AP2B1, RPL13, RIOK1, PTMS, ZNF292, SERF2, NT5C2, TMSB15A, BABAM1, SACM1L, PMF1, GFPT1, CEP57, FUNDC1, GDI1, LAMTOR1, DDX5, MGME1, ERLIN1, IFIT1, HACD3, UNK, PFDN5, COA6, TOP2A, POLK, DDX50, SFT2D1, TCF7, RBM42, LRIF1, WDR12, TMUB2, WNK1, PDGFRA, ALG8, SNRNP48, CCDC80, ATG4C, GNPAT, S100A6, DYNC1LI2, RPL27, CENPM, ZNF689, PRKCI, TRAPPC2, SHCBP1, KIF4A, KBTBD6, LMNB1, ANAPC7, CALM2, DNM1L, NCAPG, ISCU, PRRC2A, NRM, GPC2, IPO9, TMEM184C, UPF3B, GON4L, PBDC1, MTCH2, DLGAP4, CCDC150, PDS5A, KIF2C, MARCHF7, VANGL1, UBE2C, AURKB, ZNF140, AKAP13, PFDN2, BRD7, ORC5, RAN, HMGN2, SFR1, HMGCR, CCNB1, EGFL7, PRKG1, GSKIP, NUF2, PRR14, PRPF4, SLC30A9, CCNG1, SMARCC1, ILF3, SMC2, JPT1, RRM2, TCOF1, NACA, LAPTM4A, COMMD4, POLR2K, MIS18BP1, LSM14A, SSB, STXBP3, NDUFV1, CCDC88A, CEP135, HMGN3, CBX3, CWF19L2, NTPCR, SNRPB2, CCDC34, ARMC1, RNASEH2A, TRIP11, ZNF669, POLR2A, GPN1, TRIM28, RPGRIP1L, APRT, ZNF652, RPP30, PRKRIP1, SETBP1, PIK3R3, PGM2L1, DPYSL2, CCDC138, CEP89, SACK1D, MRPL13, PRRC2C, LSM4, KRTCAP2, UPF3A, RDH11, NINJ1, APP, MRPL33, TBL1X, SDHB, RAD18, RAE1, IQGAP1, RPL27A, CUL1, NONO, HES1, TK1, TYMS, HJURP, ICA1L, H2AZ2, USP47, TAF7, PSMD9, RPA1, PGAP1, DTD1, TMEM183A, NSD1, RPS28, PSMD10, CHD1, THRAP3, DR1, GNG5, PDE6D, KDM2A, TUSC2, COMMD6, MORF4L2, ATP5F1B, BARD1, ACTL6A, LRRIQ1, PRIMPOL, KLC1, OARD1, TEAD2, MUTYH, SLC35A4, NPM1, NOC2L, TPR, MNS1, TMEM126B, TRAIP, FOXM1, SGPL1, FDFT1, KPNA1, ANP32E, IFT22, DCTN3, TBC1D16, CDCA4, PRADC1, BMI1, NUDT6, FAM120AOS, SEPTIN7, ITGAE, BUB1, KIAA0586, ARPC5, PSRC1, RPS19, ELAVL1, SFPQ, TOMM70, GOT1, NDUFAF3, SCD, TTC1, NDUFA2, FAM13B, BUB3, MCM6, KRAS, ZFP36L2, HTATSF1, PCM1, E2F4, MSH6, TUBB4B, TAF6, RBMXL1, ZCCHC10, RNF5, H2AZ1, TPST1, PBK, SBNO1, TSN, UBA6, MAP1B, PPIL3, APPL1, ZNF260, HOXC10, VPS35, COPS4, COIL, CAMSAP1, PTAR1, NIPSNAP2, DNAJB1, FADS2, TUBA1B, COL4A1, NUP62, CHRAC1, SEC23A, CDC25B, ZNF608, TUBB, EWSR1, RPL14, DCAF7, TMEM107, HAUS2, KIFBP, IWS1, PAF1, EZH2, PLK1, EPS15L1, YIF1B, ZMYND8, THAP5, TBC1D7, MLF2, MOSPD3, ZNF397, NUP35, REEP4, ZFC3H1, UBXN2A, WWOX, NEK2, SLTM, ZNF503, HSP90B1, BIRC5, RAB13, C22orf39, KIFC1, ARHGAP11A, SLC26A2, AIRIM, ING2, CEP78, C1QTNF7, ANP32A, RNASET2, UBE2E3, RIC8A, CAND1, OAT, TNKS2, VRK1, DBF4B, NSL1, RPL6, KLHL7, DZIP1, ADD3, FKBPL, CCDC171, CEP43, MTHFD1, H2AJ, CWC27, TUBB2B, RARS1, RPL18, GSTCD, TUBA1A, OGA, YTHDF2, HNRNPA3, MAGOH, UBALD2, CCP110

Column: 13073_2019_615_MOESM5_ESM.xlsx-Cluster_9-Gene
Genes (259): STMN1, IGFBP5, PYCR1, SLC39A7, PPRC1, COL6A2, MAP3K13, MAP1A, THY1, RGS12, MAGI1, PLAC9, PRELP, SQLE, COL14A1, SPART, PLPP3, CD59, HOXA10, RCAN1, GMDS, PPIC, ARID3A, S100A10, MT-ND5, COL9A3, GFPT1, PRRX1, NDUFB6, AKAP12, LGALS8, URI1, PPP1R1B, AMOTL2, BNC2, MCCC1, MXRA5, IFT88, TRIO, OLFML3, UBE2D4, ARHGAP11A, TLK1, DDR2, IL11RA, TSC22D1, EEF1G, FOXP2, CTSK, SIGMAR1, MYC, ZBTB2, TMEM94, RGS10, PID1, FTH1, EBLN2, UGDH, MSMO1, RBM27, CAMK1, C1R, C1GALT1, UNKL, LMO4, NME1, C1QBP, MRPL1, ANAPC5, YIF1A, MSH6, P3H1, IGFBP6, EIF3K, LGALS1, TMEM33, TPPP3, LONP1, OGN, RCN3, MKNK2, TOR1AIP1, LRATD1, NRK, CRLS1, TASP1, SELENOW, TMED3, MEST, VPS8, SERPINF1, LDLR, RABAC1, ECRG4, PFDN4, SUGP2, RPS2, C1orf198, TOX, EIF4E2, COL3A1, GSTM3, FBLN2, RPL27, WDR1, CD63, DBNL, C1orf21, DKK3, RPL38, ZRANB2, ELN, TNFRSF19, MORF4L2, EMCN, RPS18, RRBP1, ACLY, ATG2A, GADD45B, HEXB, TJP1, COPS6, EEA1, FMOD, DACT1, LUM, ARRDC4, EMP3, CCDC91, FOS, S100B, SH3BGRL3, FAM199X, MRPL17, JAZF1, SSR2, S100A4, COL6A1, VCF1, ORAI3, LYRM9, RPL28, TXNL4A, FBN1, MFAP4, MXRA8, FGFR1, NKAIN4, MGST1, DOK5, TSPAN3, DLK1, RIOX2, MMP16, THSD4, RPS13, ANXA2, DMTF1, HM13, SMOC2, CFH, GLUL, PHGDH, PSMB1, UBE2E2, SRPX, LDOC1, CPED1, ZNF703, BOC, TAX1BP1, PCED1A, DDRGK1, COL1A2, PNN, COPS7B, RAB11FIP1, YIPF4, DST, DHCR24, GLS, PGAP2, CD99, ITM2A, FBXO25, ANKRD39, SVEP1, INSIG1, FOSB, LAMTOR2, EXT2, SLC3A2, EIF3G, KANK1, MGP, FRS2, BLVRA, PROSER3, RPL27A, BPNT2, GNG5, VGLL4, CLMP, ARHGAP28, DMKN, SOX9, BCAM, SPTBN1, SERPING1, PANK3, S100A6, LHFPL6, DNM3, AFMID, SELENOF, RPS14, ANXA1, PCDH7, MAGED1, APEX1, PHACTR3, RPS7, TUSC3, KIFAP3, DCN, BAZ2B, NRP1, RBM22, TOX4, RUFY1, PDCD4, CPE, SPARC, TMEM25, COL1A1, TCAIM, FIBIN, MAGEH1, PCOLCE, LTBP1, IL1RAP, NUDT5, STXBP1, ANGPTL1, LIMD2, SFXN3, PSMD3, TMEM119, MYEF2, BRD3OS, PPP1CC, HMGCS1, LIMS1, IFI44L, CREB3, SFRP2, CDA, FAM177A1
